Gene lists read by software from the paper's tables and supplementary files (Rummagene). Names were converted to human gene symbols, whatever the organism studied; row order is not kept.

Genes (176): AARS2 ABCC1 ABCG1 ADAD2 ADM AMT ARHGAP12 ARHGEF5 ARMC9 ARRDC3 B4GALNT2 BAMBI BHLHE22 BHLHE41 BIRC2 BTG2 C16orf46 C3AR1 C5orf34 CCDC121 CCDC83 CCL1 CCL2 CCL3 CCL3L3 CCL4L2 CD3E CD69 CD83 CHRNA3 CLXN CMTM2 COL27A1 CPNE7 CRYGA CSRNP1 CXCL8 DDIT4 DIRAS1 DLX2 DNAJC9 DPH6 DUSP2 EGR1 EGR2 EGR3 EGR4 EMP1 EPHB1 ETV2 EVI2A EXD2 F3 FCAR FERMT2 FILIP1L FOS FOSB FOSL1 FUBP3 GADD45B GALNT12 GASK1B GBP2 GLDC GPAT2 GPR18 GRIP1 HBEGF HCAR3 HERC5 HSBP1L1 HTR1D HYAL1 IER2 IER3 IL12RB1 IL1RN IL23A IPCEF1 ITPR3 JUN JUNB KBTBD8 KCNJ6 KHDRBS3 KRTAP9-3 KSR2 LDOC1 LGALS3 LILRB3 LIPT2 LPAR1 MAGEA11 MAGEB6 MAP3K8 MCL1 MMP14 NAP1L5 NCOA7 NFKBIA NFKBID NLRP8 NR4A1 NR4A2 NR4A3 NTNG1 OR7D4 OSBPL11 PAQR4 PECR PEG3 PENK PGAM2 PHGDH PLK3 PLPP7 PMAIP1 PPP1R3F PRAG1 PRAMEF5 PRDM1 PRKCQ PROP1 PRXL2A PTF1A PTGER4 PTK7 RGPD2 RGS2 RHOH RIPK4 SCNN1G SGK1 SGTB SH2D1A SHISAL2A SIK1 SLC22A6 SLC2A14 SLC2A3 SLC40A1 SNPH SORCS2 SRF SRRM5 SUCO TAGAP TASL TBX6 TCN1 TCP11L2 TMEM120A TMEM234 TMEM31 TMEM64 TMOD1 TNF TNFAIP6 TNFSF14 TNNT1 TP53TG3B TP73 TRAPPC4 TRIB1 VN1R2 WDR54 WFDC10B ZFP36 ZNF217 ZNF34 ZNF512B ZNF615 ZNF697 ZNF713 ZNF780A
Column: 12864_2023_9472_MOESM2_ESM.xlsx-HL-60_30min_vs_Control-Unnamed_1
Caption: control, were considered Differentially Expressed Genes (DEGs) and used for later bioinformatics analysis. Table S**2**  Additional file 2: Table S2. DEGs for the treatment groups comparisons (p< 0.01;|FC|>=1.5). In independent sheets we have HL-60 vs Untreated control 30min & 3h, and OCI-AML3 vs Untreated control 30min & 3h. Column order: # number of gene, Gene SYMBOL, Fold Change, P value, adjusted (adj) P value, ENTREZ ID, Gene Name

Genes (777): AAK1 AASDH ABCA10 ABHD17C ACACB ACAD10 ACBD5 ACCSL ACP3 ACSL1 ACSS3 ACTMAP ADAMTS17 ADCY10 ADGRG5 ADORA3 AGAP2 AGAP3 AGGF1 AHDC1 AKAP13 ALAS1 ALDH1L2 AMACR AMPD3 ANGPTL1 ANKRA2 ANKRD22 ANKRD28 ANKRD55 ANXA2R ANXA8 APBA3 APH1B AQP1 ARAP2 ARHGAP1 ARHGAP25 ARHGAP30 ARHGEF18 ARHGEF33 ARHGEF7 ARL4C ARRDC3 ARRDC4 ASB12 ASB13 ASB6 ASTE1 ATF3 ATOH7 ATOSA ATP2B1 ATP2C1 ATXN1 B4GALT1 B4GALT6 BCL2A1 BCL2L11 BCL3 BCL6B BCL9 BCL9L BCORL1 BHLHE41 BIRC3 BORCS6 BRIP1 BTG2 BTG3 BTN3A2 C16orf54 C18orf54 C1orf162 C2orf76 C3AR1 C4orf46 C5AR1 C5orf34 C8orf82 CAMK2G CAMK2N1 CAPN10 CARD6 CARHSP1 CASP6 CASR CBY1 CCDC126 CCDC138 CCDC15 CCDC24 CCDC51 CCDC57 CCL1 CCL2 CCL20 CCL3 CCL3L3 CCL4L2 CCL5 CCM2 CCND1 CCNG2 CCNJL CCR2 CCRL2 CD101 CD36 CD69 CD70 CD82 CD83 CDA CDC25C CDC42EP3 CDC42EP4 CDKAL1 CDKN1A CEACAM5 CECR2 CEP68 CFAP92 CFLAR CHIT1 CIMAP1C CITED1 CKAP2 CLC CLDN4 CLEC4E CLEC5A CLEC7A CLIC4 CLTCL1 CMPK2 CNR2 CNTNAP1 COL17A1 COL28A1 COQ6 CORO2A CREBRF CRELD2 CRIM1 CRY1 CSF1 CSF1R CSKMT CSRNP1 CTSH CXCL10 CXCL8 CXCR2 CXCR5 CXXC5 CXorf65 CYLD CYSLTR1 CYYR1 DAPP1 DBT DCP1B DDIT4 DEMA1 DEPDC4 DET1 DGKG DISC1 DIXDC1 DLX2 DMWD DMXL2 DOK2 DPH5 DRAM1 DUSP10 DUSP16 DUSP19 DUSP2 DUSP6 EDIL3 EDN1 EEFSEC EEPD1 EFNA3 EFNA4 EGR1 EGR2 EGR3 EGR4 EHD4 EID3 ELOVL6 EMID1 EMILIN2 EMP1 ENC1 ENPP4 ENTREP2 EPHA1 EPHB6 ERCC4 ERI2 ERVFRD-1 ETFDH ETS1 ETS2 EVC EVI5L EXOC6B F2RL3 F3 FABP2 FAM117A FAM153A FAM174B FAM186B FAM20C FAM217B FAM43A FAS FAXDC2 FBL FBXO10 FBXW7 FCAR FCER2 FCGR1A FCGRT FES FGD3 FILIP1L FKBP7 FLI1 FLOT1 FNIP2 FOS FOSB FOSL1 FOXJ2 FRAT1 FSCN1 FSTL3 FTH1 GABPB1 GADD45B GAPT GASK1B GBP2 GCHFR GDF11 GFI1B GGPS1 GJA3 GK GLIS2 GLRX GNG7 GOLGA6D GOLGA8R GOLPH3L GPR132 GPR156 GPR18 GPR35 GPR37L1 GPR65 GPR68 GPR84 GPR85 GPSM2 GRAMD1B GRAMD4 GRPR H2AC15 HBA1 HBA2 HBEGF HCAR2 HCAR3 HDAC7 HDDC3 HERC5 HIC1 HIVEP1 HIVEP2 HIVEP3 HMBS HMGCS1 HMOX1 HOXC13 HP HRH2 HSBP1L1 HSD17B1 HSPA1A HYLS1 ICAM1 IER2 IER3 IER5 IFIH1 IFNGR2 IFT88 IKBKE IL13RA1 IL16 IL18RAP IL1B IL1RAP IL1RN IL27RA IL2RA IL36RN IL3RA INHBA INHBB INPP5D INTS6L IPCEF1 IRAG2 ISCA2 ITPK1 ITPKB JAM2 JPH1 JUN JUNB JUND KBTBD7 KCNJ18 KCNK5 KCNMA1 KDM2B KDM6B KIAA0513 KIF15 KIF26A KIF3C KIR2DL4 KITLG KLF10 KLF6 KLF7 KLHL1 KLHL24 KNDC1 KRABD4 KRT222 KRTAP25-1 LACC1 LAX1 LCA5L LCE4A LCP2 LDAF1 LDLRAD4 LDLRAP1 LENG8 LGR4 LILRB5 LIMA1 LIPT2 LMNA LMNB2 LMOD1 LPAR5 LPIN2 LPL LRP12 LRRC8B LY6G6C LYL1 LYN LYSET MAFF MAGI3 MANSC1 MAP2K3 MAP3K5 MAP3K8 MARCHF1 MCTP1 ME1 MERTK METRNL MEX3C MFSD2A MGAT3 MGAT4A MINAR1 MIS18BP1 MKS1 MNS1 MPZL2 MR1 MS4A7 MSH5 MTF1 MTMR3 MUC1 MVB12B MYADML2 MYBPH MYLK2 NAB2 NABP1 NBPF10 NBPF14 NBPF19 NBPF20 NCOA7 NDRG2 NDUFA10 NECAP1 NECTIN1 NEDD9 NET1 NFAT5 NFE2 NFE2L2 NFE2L3 NFKB1 NFKB2 NFKBIA NFKBID NFKBIE NINJ1 NIPA1 NLRC3 NLRC5 NMNAT1 NMRK1 NMT2 NOD1 NR4A1 NR4A2 NR4A3 NREP NRP1 NRP2 NUDT6 NUDT7 NUP188 OARD1 OLFM4 OLR1 OPRL1 OR10P1 OR1L4 OR4E2 OR52B6 OR6T1 OSBPL11 OSGEPL1 OSGIN1 OTOF P2RY6 PABIR3 PADI2 PAFAH2 PAIP2B PANX1 PAQR3 PARP9 PCYOX1 PDE4A PDE4B PDGFA PDIK1L PDLIM1 PDP1 PDPN PET117 PFKFB4 PGBD5 PHF1 PHLDA1 PIK3CG PIK3R5 PIM2 PIM3 PINK1 PIP5K1B PKIG PKP2 PLAUR PLCL2 PLEK PLEKHA6 PLEKHF1 PLEKHF2 PLEKHG3 PLK3 PLPP1 PLPP7 PLPPR4 PLXNA4 PMAIP1 PML PNKD PNPLA1 POLI POLL POU2F2 PPAN-P2RY11 PPARGC1B PPIF PPP1R15A PPP1R3B PRAM1 PRDM1 PRIM1 PRIM2 PROCR PSMC3IP PSTPIP2 PTEN PTGER4 PTPN12 PTPN14 PTPRN2 PTS PTX3 PWP2 PXMP4 PYHIN1 RAB11FIP1 RAB15 RAB32 RAB3A RAB3IP RAB5B RAB7B RAB8B RAB9A RAD50 RAP1GAP2 RARG RASAL2 RASGEF1B RBM47 RCAN3 RCN1 RCSD1 RDH5 RECQL4 REL RELB RELL1 REPIN1 RFX2 RFX3 RGL1 RGL4 RGS14 RGS18 RGS2 RHEBL1 RHOH RILPL2 RINL RIPOR1 RIT1 RMI1 RMI2 RMND1 RNASEL RNF122 RNF170 RNF182 RNFT2 ROR2 RPA3 RPL12 RPS4X RSPO2 RTN4R RUNX1 S1PR2 SAMD9 SAMSN1 SARM1 SASH3 SAT1 SCGB3A2 SELPLG SEMA4B SEMA7A SEMG1 SENP8 SERPINB2 SERPINE1 SERTAD1 SESN1 SESN2 SETDB2 SF1 SGK1 SGMS2 SH2B2 SH2B3 SH2D6 SH3BP5L SHTN1 SIAH2 SIGLEC12 SIGLEC14 SIRPA SKI SKIL SKOR1 SLA SLAMF6 SLC16A3 SLC1A3 SLC25A25 SLC25A45 SLC26A9 SLC29A3 SLC2A14 SLC2A3 SLC2A6 SLC35A5 SLC37A2 SLC39A13 SLC45A3 SLC5A4 SLC7A11 SLFN12L SLITRK5 SLX4 SMAD3 SMAD6 SMARCA2 SMIM14 SMOX SMPD2 SOBP SORBS3 SORCS2 SOWAHD SOX4 SP100 SPATA4 SPATA7 SPMIP4 SPP1 SPPL2A SQSTM1 SSH2 ST6GAL1 STAC3 STK3 STPG1 STX3 SUN5 SUOX SVIP SYNE2 TAB1 TANK TAS2R46 TASL TBC1D19 TBC1D8 TBX10 TCEAL5 TCEANC2 TCN1 TENT5A TESPA1 TET1 TFAP2A TGFB1 TGM5 THEMIS2 THRAP3 THSD7A THY1 TIGD2 TIPE3 TK2 TLCD3A TLE3 TLR9 TMEM144 TMEM158 TMEM187 TMEM229B TMEM232 TMEM42 TMEM45A TMEM53 TMEM63B TMT1A TMT1B TNF TNFAIP2 TNFAIP3 TNFAIP6 TNFRSF12A TNFRSF21 TNFRSF9 TNFSF10 TNFSF14 TRAF1 TRAF3 TRAF3IP2 TREML2 TRIM65 TRIM69 TRMT1L TSKS TSNAX TSPAN11 TSPAN6 TXLNB UBL4B UNC5C USF1 USP12 USP40 USP44 VAMP1 VCAN VEGFA VIPAS39 VSIG4 WDR17 WIPF1 XPC XYLT1 YOD1 YPEL1 YRDC ZBED8 ZBTB12 ZBTB3 ZBTB41 ZBTB46 ZC3H12A ZC3H12D ZC3H6 ZCCHC2 ZCCHC24 ZDHHC14 ZDHHC18 ZEB2 ZFP14 ZFP36 ZFP36L2 ZFP62 ZFTA ZKSCAN3 ZMAT1 ZMIZ2 ZMYM3 ZNF277 ZNF285 ZNF362 ZNF391 ZNF503 ZNF510 ZNF546 ZNF554 ZNF610 ZNF646 ZNF652 ZNF780A ZNF827 ZPBP2 ZRANB3 ZSCAN2 ZSCAN31 ZYG11B
Column: 12864_2023_9472_MOESM2_ESM.xlsx-HL-60_3h_vs_Control-Unnamed_1

Genes (216): ABCC3 ACKR3 ACTRT3 ADAMTS1 ALKAL1 AP1S3 AQP7 ARL4A ASRGL1 ATP4B ATP6V1C2 BDNF BMP6 BRD10 BSND BTG2 BTN2A2 C12orf76 C3AR1 C3orf62 C5orf34 C8orf74 CAMKMT CBY2 CCDC144A CCDC159 CCDC3 CCDC51 CCL2 CCL3 CCL3L3 CD79A CD80 CLDN12 CLDN6 CSRNP1 CTSO CUEDC1 CXCL8 CYP2D6 DCANP1 DCHS2 DCUN1D4 DEFA4 DENND2B DLG5 DLX6 DNAI3 DND1 DRC11 DTD2 DTHD1 DUSP1 DUSP2 DYRK1B EGR1 EGR2 EGR3 EGR4 EIF3F EPHX2 ERGIC1 EVX2 FAM110B FAM135A FAM167A FAM217A FMN1 FOS FOSB FOXJ1 GALNT3 GCHFR GH2 GLIS2 GNG8 GPIHBP1 GRAMD1B GRB7 GZMK HBEGF HMBS HRK IBA57 ICAM5 IER2 IER3 IFIH1 IKZF2 IL10 IL1B IL32 INPP5D ITPR2 JUN JUNB KCNJ2 KDM4C KIF26B KRT26 KRT84 KRTAP10-5 LAMTOR3 LCN15 LIF LIX1 LOX LYLDT1 MEAK7 MEIOC MFAP4 MICALL2 MPO MSC MTARC1 MYADML2 MYRF NDST3 NEXMIF NFKBID NFKBIZ NHS NISCH NKX2-8 NPY4R NR4A1 NR4A2 NR4A3 NRN1 NUP188 NUTM2D OAS3 OLFML1 OR10AG1 OR2G3 OR2V1 OR4D9 OR51M1 OR6B2 OSM PARP16 PGAM4 PHLDA1 PIM3 PITPNM3 PLEKHG6 PLK2 PMAIP1 PNOC PPP1R1A PRAM1 PRAME PRMT8 PRRT1 PRSS12 PSG6 PTGS2 PTPN3 RGS2 RHOB RNF175 RNF32 RSAD2 RSPH9 RTBDN RTL5 RUSC2 SBSPON SCARF2 SCN4A SERPINA3 SETSIP SFRP2 SHISAL1 SLC10A6 SLC41A3 SLC9A9 SMIM14 SNAI1 SNAI2 SOWAHC SPACDR SPARC SPDYE1 SPMAP2L SPRY2 SUCNR1 TBC1D30 TBC1D9 TBXA2R TECPR2 TMEM25 TMEM47 TNF TNP1 TP63 TRAF3IP2 TRAPPC13 TRIB1 TSTD1 TSTD3P TTYH1 TWIST1 TXNDC2 VCY VIM VWCE WDR47 WDR72 WNT4 ZC2HC1C ZFP36 ZFP36L1 ZG16 ZNF566 ZNF568
Column: 12864_2023_9472_MOESM2_ESM.xlsx-OCI-AML3_30min_vs_Control-Unnamed_1

Genes (321): ABTB2 ABTB3 ACADSB ACVR2A ACVR2B ADAMTS1 AFF3 AHDC1 AMN1 ANKRD33B ANTXR2 APLF APOBEC3F ARHGAP20 ARHGAP31 ARHGAP5 ATF3 ATOSA BAIAP2 BAIAP3 BCL2A1 BCL3 BCL6 BMAL2 BTG2 BTG3 C12orf76 C14orf132 C2CD4A C3AR1 C5orf63 C9orf40 CAMSAP2 CAV1 CCDC148 CCDC159 CCDC187 CCL2 CCL3 CCN5 CD83 CDKL2 CDKN1A CDKN2B CELSR3 CEMIP CEP85L CHAC1 CHST15 CITED1 CLASRP CNOT12 COL28A1 CR2 CREB3L4 CXCL10 CXCL3 CXCL8 CXCR2 CXXC5 CYP17A1 CYTIP DCT DDIT4 DGKG DKK2 DLX2 DLX5 DPH5 DRC7 DST DUSP1 DUSP6 DUSP8 DYNLT2B EBLN2 EGFL6 EGR1 EGR2 EGR3 EXOC3L4 FABP3 FAM114A2 FANCF FBXO25 FCAR FCRL1 FIG4 FIGN FLT1 FMO5 FN1 FOS FOSB FOXI1 FYN FZD6 FZD7 GADD45B GARRE1 GDPGP1 GFOD1 GJB6 GNLY GOLGA8J GPALPP1 GPBAR1 GPR183 GPR52 GRAMD1B GTPBP1 H1-1 H2AB3 HARBI1 HBEGF HEATR5A HEATR5B HGF HHLA1 HID1 HIVEP1 HIVEP2 HIVEP3 HMBS HMGCR HMGCS1 HMOX1 HNRNPH1 HOXA4 HSD17B7 HTR3A HTR7 HUNK ICAM1 ICAM2 IDI1 IER3 IGFBP3 IL18RAP IL1B IL27RA IL2RG IL6ST IL7R INHBA INSIG1 IQCN IRAG2 ITIH4 JPH1 JUN JUNB JUND KAT6B KBTBD8 KDM6B KLHDC2 KLHL23 KRTAP9-8 LDLR LENEP LHX9 LIF LONRF3 LPL LRG1 MAFB MAG MANSC1 MBNL2 MED20 MGAT4A MMP1 MMP12 MMP9 MPRIP MROH2B MSC MSMO1 MTLN MTRF1 MVB12B MYO1E NAV1 NBPF3 NFE2 NFIL3 NFKB2 NFKBIA NFKBIZ NPL NPY1R NR4A1 NR4A2 NR4A3 NRG1 NUMBL OFD1 OR1L6 OR4F3 OSM OTUD1 OXCT2 PADI6 PAQR5 PAX8 PAX9 PDGFA PEG3 PER1 PERP PHF6 PHLDA1 PI15 PLCH1 PLEKHM3 PLEKHN1 PLEKHO1 PMAIP1 PPARD PPARG PPP1R15A PRR16 PRR35 PTGS2 PTPN14 PTX3 RAB33A RAB38 RAB3IP RAB7B RELB RGCC RGS2 RHOB RMDN2 RNF125 RPA4 RRP36 RTN4IP1 SAA2 SAT1 SCARF2 SCIMP SCUBE3 SEMA3B SEMA5A SEMA5B SERPINB2 SERPINE2 SIPA1 SLC10A1 SLC10A5 SLC1A6 SLC25A45 SLC2A1 SLC30A1 SLC35B3 SLC44A1 SLC6A11 SLC9A7 SLCO4C1 SLX4IP SPSB1 SQLE ST3GAL5 ST3GAL6 STC1 STC2 SUMF1 SYTL2 TAC3 TAF1A TATDN2 TBC1D30 TCEAL3 TCEANC TEAD3 TENT5C TET1 TFEB TFEC THAP2 THBS1 TMEM128 TMEM229B TNF TNFAIP3 TNFAIP6 TNFSF13 TNIK TP53INP1 TPD52L3 TPRG1 TREM1 TRIB1 TSPAN7 TTC28 UNC5C USP28 USP50 VENTX VIM VPS13D VSIG10 YBEY YPEL3 YWHAG ZC3H6 ZC4H2 ZFP14 ZFP36 ZFP36L1 ZKSCAN7 ZNF32 ZNF436 ZNF501 ZNF546 ZNF566 ZNF853 ZSCAN5A
Column: 12864_2023_9472_MOESM2_ESM.xlsx-OCI-AML3_3h_vs_Control-Unnamed_1

Paper: PMC10318747
